Paper: PMC12861312
Gene lists read by software from the paper's tables and supplementary files (Rummagene). Names were converted to human gene symbols, whatever the organism studied; row order is not kept.

Column: mmc2.xlsx-Table_S8_Prot_Clusters-Unnamed_1
Genes (41): APOA2, APOC1, ATG101, C4B, C8A, C8B, C8G, C9, CD37, CD74, CLEC6A, CORO1A, DAPL1, EDF1, FCER1G, FGFR2, IGSF6, JCHAIN, KRI1, LRP10, LSP1, MRM3, MYO1G, NCF4, NGF, ORM2, PLAUR, PNO1, POLR1E, PROS1, PXDN, RBP4, SAA4, SDAD1, SPP1, SYK, TFEB, TGFB1, TSPAN33, ULK3, UTP4

Column: mmc2.xlsx-Table_S8_Prot_Clusters-Unnamed_5
Genes (20): BTF3, BTF3L4, DDX24, IFRD2, KRT23, MLPH, MREG, MYRIP, PRKAR1B, RAB27A, RAB3C, RPL14, RPL35, RPL7A, RTN1, SRP14, SYNGR3, SYP, TMEM147, VAMP2
